Paper: PMC5006166 (part 14 of 26)
Source: Rummagene, which extracts columns of genes from supplementary tables. Genes are given as human symbols even where the study used another organism, and not in the table's order.

Column: srep32404-s2.csv--gene_15
Caption: Supplementary Information
Genes (2375): AADAC, ABCA1, ABCA12, ABCA13, ABCA4, ABCA7, ABCB5, ABCC1, ABCC6, ABCC9, ABCF1, ABCG2, ABHD16A, ABHD17C, ABI3BP, ABLIM3, ABO, ABRAXAS2, ABTB2, ACAN, ACBD6, ACKR1, ACO1, ACOT9, ACSM1, ACSS1, ACTA2, ACTG1, ACTN4, ACVR1, ADA2, ADAD1, ADAM12, ADAM19, ADAM22, ADAM23, ADAM28, ADAM32, ADAMTS12, ADAMTS16, ADAMTS17, ADAMTS18, ADAMTS5, ADAMTS6, ADAMTS9, ADAMTSL1, ADAMTSL3, ADARB1, ADARB2, ADCY10, ADCY3, ADCY8, ADD2, ADGRD1, ADGRF1, ADGRF5, ADGRG6, ADGRL2, ADGRL3, ADPRS, ADRA1A, ADRA1D, AEBP1, AFAP1, AFF1, AFG2B, AGBL1, AGBL3, AGBL4, AGER, AGPAT1, AGTR1, AGTR2, AHCYL2, AHI1, AHRR, AIF1, AIFM2, AIG1, AK5, AK9, AKAP1, AKAP12, AKAP13, AKAP7, AKAP9, AKNA, AKNAD1, AKR1C3, AKR1C8, ALCAM, ALDH1A2, ALDH1L1, ALDH2, ALDH9A1, ALG14, ALG6, ALG8, ALK, ALMS1, ALOX15, ALPK1, ALPL, ALX4, ANGPT1, ANGPTL4, ANK1, ANK2, ANKLE1, ANKMY2, ANKRD11, ANKRD12, ANKRD17, ANKRD22, ANKRD26, ANKRD44, ANKRD6, ANKS1A, ANKS1B, ANO2, ANO3, ANO4, ANPEP, ANXA11, ANXA4, ANXA5, ANXA6, ANXA9, AOAH, AOX1, AP1G1, AP1S3, APBB1IP, APCDD1, APEH, APLP2, APOBEC3H, APOBEC4, APOC1, APPBP2, APTX, AQR, ARAP2, ARB2A, ARC, ARG1, ARHGAP10, ARHGAP11B, ARHGAP15, ARHGAP20, ARHGAP24, ARHGAP31, ARHGAP35, ARHGAP42, ARHGEF10, ARHGEF18, ARHGEF28, ARID1B, ARID3A, ARID5B, ARL15, ARMC9, ARMH4, ARNT2, ARPC5, ARVCF, ASAP1, ASIC2, ASPA, ASPH, ASTN1, ASXL3, ATCAY, ATE1, ATF6B, ATG5, ATL1, ATM, ATOH7, ATP10A, ATP10B, ATP11A, ATP13A4, ATP2C2, ATP6V0A4, ATP6V1B1, ATP6V1C2, ATP8A1, ATP8A2, ATP8B1, ATP9A, ATRNL1, ATXN1, ATXN2, ATXN2L, AUH, AUP1, AVEN, AVL9, B3GAT2, BABAM1, BACH1, BACH2, BAG6, BAIAP2L1, BANP, BARX1, BARX2, BAZ1B, BAZ2B, BBOX1, BBS5, BBS9, BCAP29, BCAR1, BCAS1, BCAS3, BCL11A, BCL11B, BCL2, BCL2L11, BCO2, BCR, BDNF, BEAN1, BEND5, BEND7, BFSP2, BICD1, BID, BIN1, BIN2, BLK, BLM, BLTP3A, BMAL1, BMAL2, BMP6, BMPER, BMPR1A, BNC2, BORCS7, BORCS8, BPIFA1, BPIFA3, BPIFC, BRAP, BRD2, BRINP2, BRINP3, BRIP1, BSG, BSN, BTN2A1, BTN3A2, BTNL2, BTRC, C12orf42, C12orf56, C12orf75, C14orf132, C14orf39, C17orf78, C1QTNF7, C1orf159, C1orf174, C2, C22orf31, C2CD2, C6orf15, C6orf47, C6orf58, C7, C8B, C8orf34, CA10, CAB39L, CABS1, CACNA1A, CACNA1E, CACNA1I, CACNA2D1, CACNA2D2, CACNA2D3, CACNB1, CACNB2, CADM1, CADM3, CADPS, CADPS2, CALCR, CALD1, CALHM4, CAMK1G, CAMK2B, CAMK2D, CAMK4, CAMKK1, CAMKMT, CAMSAP1, CAMSAP2, CAPN14, CAPN2, CAPN7, CAPSL, CARD9, CARMIL1, CASP8, CASP8AP2, CASQ2, CAST, CATSPER4, CATSPERB, CBX7, CCDC102A, CCDC146, CCDC170, CCDC3, CCDC33, CCDC38, CCDC62, CCDC63, CCDC69, CCDC81, CCDC83, CCDC91, CCHCR1, CCND3, CCNY, CCR2, CD160, CD163, CD163L1, CD200, CD226, CD247, CD276, CD2AP, CD44, CD55, CD6, CD74, CD80, CDC37, CDC42, CDC42BPA, CDC42BPB, CDC42BPG, CDC42SE1, CDCA7L, CDCP1, CDH10, CDH12, CDH13, CDH15, CDH2, CDH23, CDH26, CDH4, CDH5, CDH6, CDH8, CDH9, CDK10, CDK12, CDK14, CDK5RAP1, CDK5RAP2, CDK8, CDKAL1, CDKN1B, CDKN2A, CDKN2B, CDSN, CDYL, CEACAM20, CELA1, CELF2, CELSR1, CEMIP, CEMIP2, CENPP, CENPQ, CEP112, CEP152, CEP43, CEP57L1, CEP89, CEP95, CERS6, CES1, CES5A, CETP, CFAP44, CFAP47, CFAP58, CFAP65, CFAP69, CFAP77, CFDP1, CFH, CFHR3, CFTR, CHD6, CHEK2, CHMP4C, CHN1, CHN2, CHRM2, CHRM3, CHRM5, CHRNA1, CHRNA5, CHRNG, CHST11, CHST15, CHST3, CHST8, CIITA, CILK1, CILP, CILP2, CKAP5, CKM, CLASP2, CLCN6, CLDN14, CLEC12B, CLEC4M, CLINT1, CLSTN2, CLTCL1, CLU, CLVS1, CLYBL, CMIP, CMTM8, CMTR1, CNDP2, CNGB3, CNNM2, CNOT1, CNOT2, CNPY3, CNTN1, CNTN5, CNTN6, CNTNAP2, CNTNAP4, CNTNAP5, COA8, COG3, COG5, COL11A1, COL11A2, COL12A1, COL13A1, COL14A1, COL17A1, COL18A1, COL19A1, COL1A2, COL22A1, COL23A1, COL25A1, COL26A1, COL27A1, COL2A1, COL4A1, COL4A2, COL4A3, COL5A1, COL8A2, COL9A3, COLEC12, COMMD1, COMMD10, CORIN, CORO7, COTL1, COX7B2, CPB1, CPEB4, CPLX2, CPM, CPN1, CPN2, CPNE4, CPNE7, CPNE9, CPS1, CPT1A, CPVL, CRACR2A, CRB1, CREB3L2, CREB5, CREBL2, CRISPLD1, CRMP1, CRNKL1, CRP, CRTC1, CRTC3, CRX, CRYAA, CRYL1, CSF1R, CSGALNACT1, CSMD1, CSMD2, CSMD3, CSNK2A1, CSNK2A2, CSRNP3, CSRP1, CST2, CSTA, CT83, CTDSPL, CTIF, CTNNA2, CTNNBL1, CTNND2, CTSH, CTU2, CUBN, CUX1, CWH43, CXADR, CYB5A, CYB5B, CYP1B1, CYP27C1, CYP2C19, CYP2C8, CYP4F22, CYP4F8, CYP7B1, CYRIB, CYTH1, DAAM1, DAB1, DAB2, DACH1, DAGLA, DAP, DAPK1, DARS1, DBN1, DBNDD1, DBNL, DCAKD, DCBLD1, DCDC1, DCDC2, DCHS1, DCHS2, DCLK2, DCLK3, DCP1B, DCST1, DCSTAMP, DCUN1D5, DDRGK1, DDX31, DDX39B, DEF8, DENND10, DENND1B, DENND2A, DENND3, DENND4A, DERA, DGKB, DGKH, DGKQ, DHODH, DHRS3, DHX16, DIDO1, DIO1, DIP2C, DKK3, DLC1, DLGAP1, DMPK, DNAAF10, DNAAF9, DNAH11, DNAH3, DNAH8, DNAH9, DNAJC16, DNAJC24, DNAJC6, DNASE2B, DNER, DNM3, DNMBP, DNMT3B, DNTTIP1, DOCK1, DOCK2, DOCK3, DOCK5, DOCK7, DOCK8, DOCK9, DOK6, DOT1L, DPEP1, DPF3, DPH2, DPP10, DPP8, DPY30, DPYD, DPYSL2, DRAM1, DRC4, DRD2, DROSHA, DSCAM, DSCAML1, DSE, DTHD1, DTNB, DTWD2, DTX4, DUSP14, DUSP16, DYM, DYNC1I1, DYNC2H1, DYSF, DZANK1, E2F3, EBF1, EBF4, ECI2, ECM2, EED, EEPD1, EFCAB11, EFCAB14, EFCAB6, EFEMP1, EFHC2, EHMT1, EHMT2, EIF2AK1, EIF2B3, EIF2S1, EIF3A, EIF3K, EIF3L, ELAVL4, ELF1, ELL, ELMO1, ELP1, EMC8, EML2, EML6, ENAH, ENPEP, EPHA5, EPHX1, EPSTI1, ERAP2, ERBB3, ERBB4, ERC2, ERCC4, ERGIC1, ERICH1, ERN2, ERO1A, ERO1B, ESPL1, ESR1, ESRRG, ETAA1, ETS1, ETV6, EVA1C, EXOC1, EXOC4, EXOSC2, EXT1, EYA2, EYA4, EYS, F13A1, F2, FA2H, FAM110B, FAM124B, FAM133A, FAM135B, FAM13A, FAM149A, FAM184B, FAM217A, FAM227B, FAM234A, FAM3C, FAM78B, FANCA, FARP1, FARS2, FARSA, FASTKD2, FAT1, FAT3, FAT4, FBLIM1, FBLN1, FBLN2, FBN2, FBXL17, FBXL20, FBXL22, FBXL7, FBXO11, FBXO15, FBXO21, FBXO38, FBXO42, FBXW11, FCER1A, FCGR2A, FDFT1, FECH, FEN1, FER, FERRY3, FGD5, FGD6, FGF10, FGF12, FGF13, FGF14, FGF7, FGG, FGGY, FHIT, FHOD3, FKBP6, FKTN, FLACC1, FLOT1, FLT1, FMN2, FMNL2, FN1, FNBP1L, FNDC3B, FNDC8, FOCAD, FOLR1, FOS, FOXE1, FOXK1, FOXN3, FOXP2, FRA10AC1, FREM1, FREM2, FRMD3, FRMD4A, FRMD6, FRMPD4, FRY, FSTL4, FTO, FUBP3, FUT2, FUT7, FXN, FXYD1, FXYD3, FYB1, G6PD, GABBR1, GABBR2, GABRB1, GABRB2, GABRB3, GABRG3, GABRP, GADL1, GAL, GALNT10, GALNT13, GALNT14, GALNT17, GALNT18, GALNT5, GALNTL5, GALP, GAP43, GAREM1, GARIN2, GAS7, GATA3, GATAD2A, GATAD2B, GBE1, GDF5, GEMIN7, GET1, GFAP, GFM1, GFOD1, GFRA1, GFRA3, GIGYF1, GJB2, GLI2, GLIS2, GLIS3, GLT1D1, GLT8D1, GLT8D2, GMDS, GNA12, GNA14, GNA15, GNAI1, GNAO1, GNAS, GNG2, GNG4, GNG7, GNL3, GNPTAB, GOLGA1, GOLGA3, GOLGA8H, GOLGB1, GOLM1, GP1BA, GP6, GPA33, GPALPP1, GPANK1, GPATCH1, GPC6, GPLD1, GPM6A, GPR137C, GPR149, GPR158, GPR160, GPR176, GPR183, GPR19, GPR35, GPR37, GPR65, GPR88, GRAMD1B, GRB10, GREB1, GREM2, GRID1, GRID2, GRIK2, GRIK4, GRIN2A, GRIN2B, GRIN3A, GRIP1, GRK4, GRK5, GRM1, GRM4, GRM5, GRM7, GRM8, GSDMA, GSDMB, GSDME, GSG1, GSG1L, GSTA4, GSTM1, GTF2H1, GTF2H4, GUCY1A1, GUCY1A2, GYPC, HAL, HAO1, HAPLN1, HAUS1, HBB, HBG1, HBZ, HCFC2, HDAC4, HDAC7, HDAC9, HECTD4, HECW1, HEPHL1, HFE, HHLA2, HIC2, HIF1AN, HIF3A, HINT3, HIP1, HIRA, HIVEP1, HIVEP3, HK2, HKDC1, HLA-C, HLA-DOB, HLA-DPA1, HLA-DPB1, HLA-DQA1, HLA-DRA, HLTF, HNF4G, HOXC4, HPR, HPSE, HPSE2, HROB, HS3ST3A1, HS3ST4, HS6ST3, HSD11B1, HSD17B12, HSD17B14, HSDL2, HSPA14, HSPA1B, HSPA1L, HSPB8, HSPE1-MOB4, HTR1E, HTR7, HTT, HUNK, HYCC1, HYDIN, HYKK, IBSP, ICA1, ICAM1, ICAM3, ICAM5, IDO2, IDUA, IFIT1B, IFNGR1, IFNL3, IFRD1, IFT74, IFT80, IGF2R, IGLL1, IGSF21, IKZF2, IKZF3, IL10, IL12B, IL12RB2, IL17F, IL17RA, IL17RC, IL17RD, IL17REL, IL18, IL18R1, IL1RAP, IL21R, IL23R, IL26, IL33, IL33R, IL38, IL40, IL5RA, IL7R, ILDR1, ILF2, ILF3, IMMP2L, IMPG2, INO80, INPP4B, INPP5A, INPP5B, INSIG2, INTS11, INTS13, INTS2, IP6K3, IPCEF1, IPO11, IPO8, IQGAP2, IQSEC1, IQSEC3, IRAG1, IRAG2, IRAK3, IRAK4, IREB2, IRF4, IRF5, IRS1, ISG20, ISM1, ITCH, ITFG1, ITGA1, ITGA3, ITGA4, ITGA8, ITGAM, ITGAX, ITGB8, ITIH1, ITIH3, ITIH5, ITPA, ITPK1, ITPKB, ITPR1, ITPR3, ITPRID1, ITPRID2, ITSN1, IVD, IZUMO1, JADE2, JAG1, JAKMIP1, JAKMIP3, JAML, JARID2, JAZF1, JMJD4, JPH1, JPH3, KANK1, KANSL1L, KAT2B, KAZN, KBTBD12, KCNAB1, KCNAB2, KCNB1, KCND3, KCNG2, KCNH8, KCNIP1, KCNIP4, KCNJ6, KCNK10, KCNK12, KCNK17, KCNK2, KCNK5, KCNMA1, KCNMB3, KCNN3, KCNQ1, KCNQ3, KCNQ4, KCNQ5, KCNT2, KCNU1, KCTD10, KCTD16, KDM1A, KDM3A, KIAA0319L, KIAA1217, KIAA1549L, KIAA1671, KIAA1958, KIF13B, KIF16B, KIF1B, KIF20B, KIF26B, KIF6, KIF7, KIFC3, KIRREL1, KIRREL3, KIZ, KLF12, KLF5, KLHL22, KLHL32, KLHL33, KLHL7, KPNA5, KRT1, KRT33A, KRT73, KSR2, KYNU, L3MBTL4, LACTB2, LAMA2, LAMA3, LAMB1, LAMC2, LAMC3, LARGE1, LARGE2, LARP6, LARS2, LBX1, LCOR, LCT, LDB2, LDLRAD4, LEF1, LEKR1, LEMD2, LEPROTL1, LGALS13, LGR4, LHFPL2, LHFPL3, LHFPL5, LHFPL6, LHX6, LILRB4, LIMCH1, LIN28A, LIN7C, LINGO2, LIPC, LLGL1, LMBRD2, LMNTD1, LMTK1, LNX1, LNX2, LOXHD1, LOXL1, LPIN2, LPP, LPXN, LRIG1, LRP1, LRP2, LRP4, LRP5, LRPAP1, LRRC18, LRRC2, LRRC20, LRRC31, LRRC4C, LRRC7, LRRIQ4, LRRTM4, LSAMP, LSM11, LSM4, LSP1, LSS, LST1, LTA, LTA4H, LTBP1, LTBP2, LTC4S, LTF, LUC7L, LUZP1, LXN, LY6G5B, LY6G6C, LY6G6F, LY6K, LYN, LYST, LZTR1, LZTS2, MACF1, MACROD2, MAD1L1, MAGI1, MAGI2, MAGI3, MAGOH, MAK, MAML1, MAML2, MAMLD1, MAN1C1, MAN2B2, MAOA, MAP2K5, MAP3K13, MAP3K7, MAP3K8, MAP4K4, MAPK10, MAPK4, MAPKAP1, MAPT, MARK3, MARK4, MATN2, MBP, MBTPS2, MC1R, MCC, MCCC2, MCF2L, MCHR2, MCM5, MCPH1, MCTP2, MDGA2, MEAF6, MECOM, MED13, MED24, MED27, MEF2C, MEF2D, MEGF11, MEGF9, MEOX2, METTL24, METTL2A, MEX3C, MGAT5, MGST2, MGST3, MIA3, MICA, MICAL3, MICB, MIIP, MINDY4, MIS18BP1, MITF, MKKS, MKX, MLF1, MLLT3, MMAB, MMP17, MMP20, MMP25, MMP26, MMS22L, MN1, MNAT1, MOB4, MOGAT1, MORC1, MPRIP, MRAS, MRPL37, MRPL4, MRPL43, MRPL47, MRPL48, MRRF, MS4A6A, MSH3, MSH5, MSI2, MSRA, MSRB3, MTAP, MTCL1, MTDH, MTG1, MTHFD2L, MTMR3, MTURN, MTUS1, MTUS2, MTX1, MUC16, MUC21, MUC22, MUCL3, MUSK, MVB12A, MVB12B, MVK, MX2, MXI1, MXRA7, MYB, MYEF2, MYH14, MYH6, MYH7B, MYH9, MYLK, MYLK4, MYNN, MYO15A, MYO16, MYO18B, MYO19, MYO1D, MYO3B, MYO5B, MYOF, MYOM2, MYPN, MYRIP, MYT1, NAA60, NAALADL2, NACC2, NALCN, NALF1, NAP1L4, NAT8, NAV2, NAV3, NBEA, NCAM1, NCAPH2, NCKAP5, NCOA1, NCOA6, NCOA7, NCOR2, NCR3, NDC80, NDFIP1, NDP, NDST1, NDST4, NDUFA13, NDUFB6, NDUFB9, NEDD4, NEDD4L, NEDD9, NEGR1, NELFE, NELL1, NELL2, NETO1, NF1, NFASC, NFATC2, NFIB, NFIC, NFKB1, NFKBIL1, NFRKB, NHS, NIBAN1, NID1, NIN, NIPA1, NIPBL, NKAIN2, NKAIN3, NKX2-3, NKX2-6, NLGN1, NLGN4X, NLRC5, NLRP1, NLRP11, NLRP13, NLRP4, NLRP9, NMNAT2, NOC3L, NOD2, NOL4, NOS1, NOX4, NPAS2, NPAS3, NPLOC4, NPRL3, NR3C2, NR5A2, NRG1, NRG3, NRG4, NRIP1, NRP2, NRXN2, NSD1, NSF, NT5DC1, NTM, NTMT1, NTN1, NTNG1, NTNG2, NTRK2, NTRK3, NUDCD1, NUDT17, NUDT8, NUGGC, NUP205, NUP210, NUP35, NUP37, NUP58, NUP62, NVL, NWD2, NXPE1, NXPE4, NXPH1, NXPH2, OARD1, OAS3, OBP2A, OCA2, OLFM3, OLFML2B, ONECUT3, OPCML, OPRM1, OPTN, OR10J1, OR12D3, OR2L13, OR51B2, OR51B5, OR51B6, OR51E2, OR51F1, OR51I1, OR52I2, OR8A1, OR9Q1, OSBP2, OSBPL10, OSBPL1A, OSBPL3, OSBPL8, OSGIN1, OSM, OSMR, OTOG, OTOGL, OTUD3, OXR1, P2RX7, P2RY12, P2RY2, P3H2, PAG1, PALM2AKAP2, PANK1, PANX1, PAPPA, PAPSS1, PARD3, PARD3B, PARP1, PARVA, PATJ, PAX5, PAX8, PAX9, PBX1, PBX2, PC, PCCA, PCDH11X, PCDH15, PCDH7, PCIF1, PCM1, PCMTD1, PCNT, PCSK2, PCSK5, PCSK6, PDE11A, PDE1C, PDE3A, PDE4A, PDE4B, PDE4D, PDE6D, PDE7A, PDE7B, PDE8A, PDGFD, PDILT, PDSS1, PDXDC1, PDZRN3, PDZRN4, PEBP4, PELI2, PEPD, PEX14, PEX5L, PFKP, PGBD1, PGLYRP3, PHACTR1, PHACTR3, PHF2, PHF20, PHRF1, PIAS2, PIEZO2, PIGN, PIGQ, PIGU, PIK3AP1, PIK3CG, PIK3IP1, PITPNC1, PITRM1, PIWIL4, PKD2, PKD2L1, PKIA, PKNOX2, PLA2G3, PLA2G4A, PLA2G4C, PLA2G6, PLAGL1, PLCB1, PLCE1, PLCG2, PLCL1, PLCL2, PLCXD3, PLD5, PLEKHA6, PLEKHA7, PLEKHD1, PLEKHG1, PLEKHM1, PLEKHM3, PLK3, PLOD1, PLPP3, PLPPR1, PLS1, PLS3, PLXDC2, PLXNA2, PLXNA4, PMEPA1, PNKD, PNO1, PNPLA3, PNPLA5, PNPLA6, POC1B, PODN, PODXL, POLI, POLQ, POLR1D, POLR1H, POLR3C, POP4, POPDC1, POU2AF1, POU2F1, POU2F3, POU5F1, PPA2, PPAN, PPARA, PPARD, PPARGC1A, PPCDC, PPFIBP1, PPFIBP2, PPHLN1, PPIH, PPIL2, PPM1H, PPP1R18, PPP1R9B, PPP2R1B, PPP2R2B, PPP4R3A, PPT1, PPT2, PRB2, PRCP, PRDM10, PRDM11, PRDM14, PRDM15, PRDM7, PREX1, PREX2, PRICKLE2, PRIM2, PRKAA1, PRKAG2, PRKAR2B, PRKCA, PRKCB, PRKCE, PRKCH, PRKCQ, PRKN, PRMT1, PRMT7, PRMT8, PRNP, PROM1, PRPF18, PRR5, PRR5L, PRRC2A, PRUNE1, PSAT1, PSCA, PSMB4, PSMD3, PSORS1C1, PSORS1C2, PTCH2, PTCHD1, PTGER3, PTGES, PTGFR, PTGIR, PTGS2, PTHLH, PTK7, PTPDC1, PTPN11, PTPN14, PTPN2, PTPN9, PTPRC, PTPRE, PTPRG, PTPRJ, PTPRK, PTPRM, PTPRR, PTPRS, PTPRT, PUM1, PXDNL, PXMP4, PYGL, PYROXD2, QSER1, QTGAL, R3HDM1, RAB10, RAB3C, RAB40C, RAB4B, RAB5A, RABGAP1L, RAC2, RAD1, RAD21, RAD51B, RAI14, RALY, RAMP1, RANBP1, RANBP17, RANBP3L, RAPGEF1, RARB, RASGEF1C, RASGRF1, RASGRF2, RASGRP3, RASL10B, RASSF5, RAVER1, RBFOX2, RBL2, RBM11, RBM26, RBMS3, RBP1, RCAN2, RCL1, RCVRN, RDH5, RECQL, RELA, RELCH, RELN, REPS2, RERG, RFC2, RFT1, RFTN1, RFX2, RFX3, RGMA, RGS12, RGS14, RGS5, RGS6, RGS7, RHBDL1, RHD, RHOG, RHPN2, RIC8B, RIIAD1, RIMS1, RIN3, RING1, RIPK4, RIT1, RIT2, RMDN2, RNF144B, RNF149, RNF150, RNF152, RNF181, RNF182, RNF212, RNF220, RNF39, RNF43, RNF5, RNF7, RNGTT, RNLS, ROBO1, ROBO2, ROR1, ROR2, RORB, RORC, RPA3, RPE65, RPRD2, RPS11, RPS6KA2, RPS6KA5, RPTOR, RRBP1, RRM1, RSBN1, RSPH1, RSPH14, RSPH4A, RSRP1, RSU1, RTF2, RTP3, RUBCN, RUNDC3B, RUNX1T1, RUNX2, RWDD1, RXFP2, RXRB, RYR3, S1PR2, SAFB2, SAMD12, SAMD14, SAMD4A, SAMD9L, SAMM50, SAR1A, SARNP, SASH1, SATB1, SATB2, SAXO1, SBF1, SBF2, SCAI, SCAND3, SCAPER, SCCPDH, SCD5, SCFD2, SCG3, SCGB1A1, SCGB1D2, SCHIP1, SCN2B, SCN3A, SCN7A, SCN8A, SCNN1B, SCTR, SCUBE1, SDC2, SDF2L1, SDK1, SDK2, SDR9C7, SEC13, SEC16B, SEC23A, SECTM1, SEL1L3, SELENOW, SEMA3A, SEMA3C, SEMA3E, SEMA4G, SEMA6B, SENP6, SERAC1, SERINC5, SERPINA1, SERPINE3, SEZ6L, SEZ6L2, SF3B1, SFMBT1, SGCG, SGCZ, SGIP1, SGK1, SGMS1, SGSH, SGSM1, SH3BP5, SH3GL2, SH3RF1, SH3TC1, SHANK2, SHC4, SHISA6, SHKBP1, SHROOM3, SIGIRR, SIM1, SIPA1L1, SIPA1L3, SIRPA, SIRT4, SIX6, SKAP1, SKIC2, SKIL, SLAIN2, SLC10A7, SLC12A8, SLC12A9, SLC13A1, SLC13A3, SLC14A1, SLC14A2, SLC15A1, SLC15A4, SLC17A3, SLC17A5, SLC17A8, SLC19A3, SLC1A2, SLC1A3, SLC22A1, SLC22A12, SLC22A2, SLC22A3, SLC24A2, SLC24A3, SLC24A5, SLC25A37, SLC25A43, SLC26A3, SLC26A5, SLC26A9, SLC28A1, SLC29A3, SLC2A11, SLC2A13, SLC2A9, SLC30A6, SLC30A8, SLC35F1, SLC35F3, SLC35F4, SLC36A4, SLC38A7, SLC39A1, SLC39A11, SLC39A8, SLC44A4, SLC45A2, SLC47A1, SLC4A4, SLC4A5, SLC5A11, SLC5A12, SLC67A1, SLC6A20, SLC6A3, SLC6A5, SLC7A8, SLC7A9, SLC8A1, SLC8A3, SLC9A1, SLC9A9, SLCO1B1, SLCO5A1, SLF2, SLIT1, SLIT2, SLX4, SMAD3, SMAD7, SMARCA2, SMARCA4, SMC6, SMG6, SMIM8, SMOC1, SMOC2, SMTN, SMU1, SMURF2, SMYD2, SMYD3, SNAP47, SNCA, SND1, SNRNP48, SNRPC, SNRPD3, SNTA1, SNTB1, SNTG1, SNX13, SNX24, SNX6, SOAT1, SOD2, SORBS1, SORBS2, SORCS1, SORCS2, SORL1, SOX17, SOX6, SP1, SP7, SPAG16, SPARCL1, SPAST, SPATA13, SPATA31E1, SPATA33, SPATA6L, SPATS2L, SPEF2, SPHKAP, SPINK8, SPINT1, SPIRE1, SPMIP2, SPOCK3, SPRED3, SPSB1, SPSB4, SPTA1, SPTBN4, SPTBN5, SRBD1, SRD5A2, SRGAP1, SRP72, SRPK1, SRRM4, ST18, ST6GALNAC3, ST8SIA6, STAMBPL1, STARD13, STARD3NL, STAT3, STAT4, STAT5B, STIM1, STIMATE-MUSTN1, STK10, STK11, STK24, STK26, STK3, STK32A, STK32B, STK32C, STK36, STK38L, STK4, STK40, STMN2, STON2, STOX1, STOX2, STPG2, STXBP4, SUGCT, SULF2, SULT1B1, SULT2B1, SULT4A1, SUMF2, SUN5, SURF4, SUSD4, SUV39H2, SV2B, SV2C, SVEP1, SVIL, SWAP70, SYCE3, SYCP1, SYK, SYNDIG1, SYNE1, SYNJ2, SYNPO, SYT1, SYT14, SYT17, SYT9, TAB2, TACC1, TACC2, TAF15, TAF1B, TAF3, TAF5L, TAFA1, TAFA5, TANC1, TANC2, TAP1, TBC1D1, TBC1D21, TBC1D22A, TBC1D26, TBC1D2B, TBC1D31, TBC1D5, TBC1D9, TBCA, TBCEL, TBCK, TBX10, TBX2, TBX21, TBXAS1, TCERG1, TCF19, TCF3, TCF7L1, TCF7L2, TCP11, TDO2, TECPR1, TECRL, TECTB, TEKTL1, TENM1, TENM2, TENM4, TERT, TESK2, TESMIN, TESPA1, TET2, TEX12, TEX36, TFAP2B, TFAP2D, TFB1M, TFDP2, TFF1, TFR2, TGFB1, TGFB2, TGFBR2, TGFBR3, THBD, THOC1, THPO, THRB, THSD7A, TIAM1, TIAM2, TICRR, TIMELESS, TIMM21, TIMM23, TIMP2, TIMP3, TIPARP, TIRAP, TJAP1, TJP2, TLL1, TLN2, TLR1, TLR10, TM7SF3, TM9SF4, TMC2, TMEM108, TMEM131L, TMEM132C, TMEM132D, TMEM183A, TMEM201, TMEM213, TMEM233, TMEM248, TMEM254, TMEM258, TMEM263, TMEM39A, TMEM51, TMEM79, TMEM87A, TMPO, TMPRSS15, TMPRSS4, TMPRSS6, TMTC1, TMTC2, TNFAIP3, TNFRSF11B, TNFRSF13B, TNFRSF19, TNFSF11, TNIK, TNIP1, TNNT2, TNNT3, TNPO3, TNR, TNRC6B, TNS1, TNXB, TOGARAM1, TOMM40, TOP3B, TOX2, TP63, TP73, TPO, TPPP, TRAM2, TRAPPC11, TRAPPC3, TRAPPC9, TRDMT1, TRDN, TREM1, TRIM10, TRIM15, TRIM31, TRIM33, TRIM41, TRIM46, TRIM9, TRMT2A, TRMT9B, TRPM3, TRPM8, TRPS1, TSHR, TSHZ2, TSLIG3B, TSPAN11, TSPAN14, TSPAN15, TSPAN18, TSPAN9, TSPEAR, TSPYL5, TTC3, TTC7A, TTL, TTLL11, TTLL6, TUBD1, TUBGCP3, TUSC3, TXNRD2, TYK2, TYMP, TYR, TYRO3, UBA6, UBE2D2, UBE2J1, UBE2L3, UBE2Q2, UBE2V1, UBE3C, UBE4B, UBLCP1, UBQLNL, UBR7, UBXN11, UBXN4, UCK2, UFSP1, UGGT2, UGT1A10, UGT3A2, ULK4, UMOD, UMODL1, UNC13C, UNC5C, UNC5D, UNCX, UPB1, UPK1B, UQCC1, UQCC2, UROC1, USF3, USP22, USP3, USP40, USP43, USP53, USP8, UST, UTP25, UTRN, UTS2B, VARS2, VASH2, VAT1L, VAV2, VAX2, VEZT, VIT, VOPP1, VPS13B, VPS37A, VRK1, VRK3, VSTM2A, VSTM4, VWA3B, VWF, WAPL, WASL, WDFY3, WDFY4, WDPCP, WDR12, WDR20, WDR25, WDR33, WDR37, WDR72, WDR82, WHR1, WIPF1, WIPF2, WIPF3, WLS, WNK2, WNT16, WNT3, WNT3A, WNT4, WRN, WSCD2, WWC1, WWOX, WWP2, WWTR1, XIRP2, XKR4, XKR9, XPO7, XRN1, XYLT1, YBX3, YDJC, YEATS2, YES1, YRDC, ZAN, ZBP1, ZBTB20, ZBTB38, ZBTB46, ZBTB7C, ZC3H3, ZC3H7A, ZC3HAV1, ZDHHC17, ZDHHC19, ZDHHC2, ZDHHC6, ZFAT, ZFHX3, ZFP90, ZFP91, ZFYVE28, ZGPAT, ZHX2, ZMAT4, ZMIZ1, ZMYND11, ZNF112, ZNF207, ZNF229, ZNF276, ZNF282, ZNF300, ZNF311, ZNF318, ZNF365, ZNF366, ZNF385B, ZNF385D, ZNF395, ZNF407, ZNF415, ZNF423, ZNF468, ZNF488, ZNF516, ZNF521, ZNF555, ZNF607, ZNF608, ZNF652, ZNF667, ZNF697, ZNF71, ZNF789, ZNF81, ZNF827, ZNF83, ZNF831, ZNF844, ZRANB3, ZSCAN12, ZSCAN26, ZSWIM3, ZWINT
